Gene lists read by software from the paper's tables and supplementary files (Rummagene). Names were converted to human gene symbols, whatever the organism studied; row order is not kept.

Genes (254): AARS1 AATF ABCF1 ACO1 ADAR AGGF1 AGO1 AGO2 AGO3 AKAP1 AKAP8 AKAP8L APOBEC3C AQR ASCC1 ATP5F1C AUH BCCIP BCLAF1 BOP1 BUD13 CALR CCAR1 CCAR2 CCDC124 CEBPZ CELF1 CIRBP CKAP4 CNOT7 CNOT8 CPEB4 CPSF6 CPSF7 CSTF2 CSTF2T DAZAP1 DDX1 DDX19B DDX21 DDX24 DDX27 DDX28 DDX3X DDX47 DDX5 DDX51 DDX52 DDX55 DDX59 DDX6 DHX30 DKC1 DNAJC2 DNAJC21 DROSHA EEF2 EFTUD2 EIF2S1 EIF2S2 EIF3A EIF3D EIF3G EIF4A3 EIF4B EIF4G1 EIF4G2 ESF1 ETF1 EWSR1 EXOSC9 FAM120A FASTKD1 FASTKD2 FASTKD4 FIP1L1 FKBP4 FMR1 FTO FUBP3 FUS FXR1 FXR2 G3BP1 G3BP2 GEMIN5 GLRX3 GPKOW GRSF1 GRWD1 GTF2F1 HDGF HLTF HNRNPA0 HNRNPA1 HNRNPA2B1 HNRNPAB HNRNPC HNRNPD HNRNPF HNRNPK HNRNPL HNRNPLL HNRNPM HNRNPU HNRNPUL1 HSPD1 IGF2BP1 IGF2BP2 IGF2BP3 ILF2 ILF3 KHDRBS1 KHSRP KIF1C KRR1 LARP4 LARP7 LIN28B LSM11 MAGOH MAK16 MARK2 MATR3 MBNL1 METAP2 MSI2 MTPAP NAA15 NCBP2 NELFE NFX1 NIP7 NKRF NOL12 NONO NPM1 NSUN2 NUFIP2 NUP35 NUSAP1 PA2G4 PABPC1 PABPC4 PABPN1 PAPOLA PARN PCBP1 PCBP2 PES1 PHF6 PKM PNPT1 POLR2G PPIG PPIL4 PPP1R8 PRPF6 PRPF8 PSIP1 PTBP1 PUF60 PUM1 PUM2 PUS1 QKI RACK1 RAVER1 RBFOX2 RBM15 RBM17 RBM22 RBM25 RBM27 RBM3 RBM34 RBM39 RBM47 RCC2 RECQL RO60 RPL23A RPLP0 RPS10 RPS19 RPS2 RPS3 RPS3A RPS5 RRP9 RTF1 SAFB2 SART3 SBDS SERBP1 SF1 SF3A3 SF3B1 SF3B4 SFPQ SLBP SLTM SMN1 SMNDC1 SND1 SNRNP200 SNRNP70 SRFBP1 SRP68 SRPK2 SRSF1 SRSF3 SRSF4 SRSF5 SRSF7 SRSF9 SSB SSRP1 STAU1 STIP1 SUB1 SUCLG1 SUGP2 SUPT6H SUPV3L1 TAF15 TARDBP TFIP11 TIA1 TIAL1 TRA2A TRIM56 TRIP6 TUFM U2AF1 U2AF2 UBE2L3 UCHL5 UPF1 UPF2 UTP18 UTP3 WDR3 WDR43 WRN XPO5 XRCC5 XRCC6 XRN2 YBX3 YTHDC2 ZC3H8 ZNF622 ZRANB2
Column: NIHMS1521091-supplement-Supp_Table_2.xlsx-DARTS-flat_analysis_in_ENCODE-RBP
Caption: and 3. From the high-confidence differentially spliced vs. unchanged exons called by DARTS BHT(flat) (**Supplementary Table 2**)

Genes (45): ADD3 AKAP11 AKAP13 ANKRD12 ASAP2 BANP BPTF BTRC CNNM2 DNM1L EHBP1 EMSY EP400 EPB41 EXOC1 FGFR1OP2 GK GNAS HMGA1 HMGXB4 KLHDC10 LSM14B MACF1 MBNL2 MEIS1 MTMR3 MYO9B NASP NF1 NKTR NRXN3 OPA1 OXR1 PLEKHM2 PPIP5K2 PTBP2 RAI14 RBBP6 RHOT1 SCUBE3 SEC24B SETD5 SRSF11 ST7 SYNE2
Column: NIHMS1521091-supplement-Supp_Table_6.xlsx-EMT_DARTS_predict_Differential-Exon_Info
Caption: events and unchanged events, with high (FPR<5%) and low (FPR>80%) DARTS DNN scores respectively (**Supplementary Table 6**)

Genes (27): BICRAL CCDC18 CCDC7 CNOT10 EHMT1 GOLGA5 HMG20A LRR1 LRRFIP1 MELK NAA16 NEK11 NUDT13 PCNX4 PRUNE1 RPP38 SLC35A1 SLC35A3 SMG7 SRRM2 SUZ12 TMEM135 TYW3 USP14 WNK1 ZBTB38 ZFX
Column: NIHMS1521091-supplement-Supp_Table_6.xlsx-EMT_DARTS_predict_Unchanged-Exon_Info
Caption: events and unchanged events, with high (FPR<5%) and low (FPR>80%) DARTS DNN scores respectively (**Supplementary Table 6**)

Genes (1472): A1CF AAR2 AARS1 AARS2 AARSD1 ABCE1 ABT1 ACIN1 ACO1 ADAD1 ADAD2 ADAR ADARB1 ADARB2 ADAT1 ADAT2 ADAT3 AEN AFF1 AFF3 AFF4 AGFG1 AGO1 AGO2 AGO3 AGO4 AIMP1 AIMP2 AK6 AKAP1 AKAP17A AKAP8 AKAP8L ALKBH1 ALKBH5 ALKBH8 ALYREF ANG ANGEL1 ANGEL2 ANKHD1 ANKRD17 APEX1 API5 APOBEC1 APOBEC2 APOBEC3F APOBEC3G APOBEC3H APOBEC4 APTX AQR ARHGEF28 ARL6IP4 ASCC1 ASH1L ATXN1 ATXN1L ATXN2 ATXN2L AUH AZGP1 BARD1 BAZ2A BAZ2B BCDIN3D BCLAF1 BCLAF3 BICC1 BMS1 BOLL BRCA1 BRIX1 BUD13 BYSL BZW1 BZW2 C11orf68 C1D C1QBP CACTIN CALR CALR3 CANX CAPRIN1 CAPRIN2 CARHSP1 CARS1 CARS2 CASC3 CAVIN1 CCAR1 CCAR2 CCDC59 CCDC86 CCNT1 CCNT2 CD2BP2 CDC40 CDC5L CDK5RAP1 CDK9 CEBPZ CELF1 CELF2 CELF3 CELF4 CELF5 CELF6 CHERP CHTOP CIRBP CLASRP CLK1 CLK2 CLK3 CLK4 CLP1 CMSS1 CMTR1 CMTR2 CNBP CNOT1 CNOT10 CNOT11 CNOT2 CNOT3 CNOT4 CNOT6 CNOT6L CNOT7 CNOT8 CNOT9 CNP CPEB1 CPEB2 CPEB3 CPEB4 CPSF1 CPSF2 CPSF3 CPSF4 CPSF4L CPSF6 CPSF7 CRNKL1 CRYZ CSDC2 CSDE1 CSTF1 CSTF2 CSTF2T CSTF3 CTIF CTU1 CTU2 CWC22 CWC27 CWF19L1 CWF19L2 DALRD3 DAP3 DARS1 DARS2 DAZ1 DAZ2 DAZ3 DAZ4 DAZAP1 DAZL DBR1 DCAF13 DCP1B DCP2 DCPS DDX1 DDX10 DDX17 DDX18 DDX19A DDX20 DDX21 DDX23 DDX24 DDX25 DDX27 DDX28 DDX31 DDX39A DDX3X DDX3Y DDX4 DDX41 DDX42 DDX43 DDX46 DDX47 DDX49 DDX50 DDX51 DDX53 DDX54 DDX55 DDX56 DDX59 DDX60 DDX60L DEK DENR DGCR8 DHX15 DHX29 DHX30 DHX32 DHX33 DHX34 DHX35 DHX36 DHX37 DHX38 DHX40 DHX57 DHX8 DHX9 DICER1 DIMT1 DIS3 DIS3L DIS3L2 DKC1 DNAAF2 DNAAF6 DNAJC17 DNAJC21 DND1 DNMT1 DNMT3B DNTTIP2 DQX1 DRG1 DRG2 DROSHA DUS1L DUS2 DUS3L DUS4L DUSP11 DYNC1H1 DYNLL1 DZIP1 DZIP1L DZIP3 EARS2 EBNA1BP2 EDC3 EDC4 EED EEF1A1 EEF1A2 EEF1AKMT2 EEF1B2 EEF1D EEF1E1 EEF1G EEF2 EEF2K EEFSEC EFL1 EFTUD2 EIF1 EIF1AD EIF1AX EIF1AY EIF1B EIF2A EIF2AK1 EIF2AK2 EIF2AK3 EIF2AK4 EIF2B1 EIF2B2 EIF2B3 EIF2B4 EIF2B5 EIF2D EIF2S1 EIF2S2 EIF2S3 EIF2S3B EIF3A EIF3B EIF3C EIF3CL EIF3D EIF3E EIF3G EIF3H EIF3I EIF3J EIF3K EIF3L EIF3M EIF4A1 EIF4A2 EIF4A3 EIF4B EIF4E EIF4E1B EIF4E2 EIF4E3 EIF4ENIF1 EIF4G1 EIF4G2 EIF4G3 EIF5 EIF5A EIF5A2 EIF5AL1 EIF5B EIF6 ELAC1 ELAC2 ELAVL1 ELAVL2 ELAVL3 ELAVL4 ENDOG ENDOU ENDOV ENOX1 ENOX2 EPRS1 ERAL1 ERI1 ERI2 ERI3 ERN1 ERN2 ESF1 ESRP1 ESRP2 ESS2 ETF1 EWSR1 EXO1 EXOG EXOSC1 EXOSC10 EXOSC2 EXOSC3 EXOSC4 EXOSC5 EXOSC6 EXOSC7 EXOSC8 EXOSC9 EZH2 FAM120A FAM120B FAM120C FARS2 FARSA FARSB FASTK FASTKD1 FASTKD2 FASTKD3 FASTKD4 FASTKD5 FAU FBL FBLL1 FCF1 FIP1L1 FMC1-LUC7L2 FMR1 FTO FTSJ3 FUBP1 FUBP3 FUS FXR1 FXR2 FYTTD1 G3BP1 G3BP2 GAPDH GAR1 GARS1 GATB GATC GCFC2 GEMIN2 GEMIN4 GEMIN5 GEMIN6 GEMIN7 GEMIN8 GFM1 GFM2 GLE1 GNL2 GNL3 GNL3L GPATCH1 GPATCH4 GPATCH8 GRSF1 GRWD1 GSPT1 GTF2F1 GTF3A GTPBP1 GTPBP10 GTPBP2 GTPBP3 GTPBP4 GUF1 HABP4 HARS1 HARS2 HBS1L HDLBP HEATR1 HELZ HELZ2 HENMT1 HEXIM1 HEXIM2 HINT3 HNRNPA0 HNRNPA1 HNRNPA1L2 HNRNPA2B1 HNRNPA3 HNRNPAB HNRNPC HNRNPCL1 HNRNPD HNRNPDL HNRNPF HNRNPH1 HNRNPH2 HNRNPH3 HNRNPK HNRNPL HNRNPLL HNRNPM HNRNPR HNRNPU HNRNPUL1 HNRNPUL2 HTATSF1 IARS1 IARS2 IFIH1 IFIT1 IFIT1B IFIT2 IFIT3 IFIT5 IGF2BP1 IGF2BP2 IGF2BP3 IGHMBP2 ILF2 ILF3 IMP3 IMP4 INTS1 INTS10 INTS11 INTS12 INTS2 INTS3 INTS4 INTS5 INTS6 INTS6L INTS7 INTS8 INTS9 IPO11 IPO13 IPO4 IPO5 IPO7 IPO8 IPO9 IREB2 ISG20 ISG20L2 ISY1 JAKMIP1 KARS1 KAT8 KGD4 KHDC1 KHDRBS1 KHDRBS2 KHDRBS3 KHNYN KHSRP KIN KPNB1 KRR1 L1TD1 LARP1 LARP1B LARP4 LARP4B LARP6 LARP7 LARS1 LARS2 LAS1L LCMT2 LIN28A LIN28B LONP1 LRPPRC LRRC47 LRRFIP1 LRRFIP2 LSG1 LSM1 LSM10 LSM11 LSM12 LSM14B LSM3 LSM4 LSM5 LSM6 LSM7 LSM8 LUC7L LUC7L3 MAEL MAGOH MAGOHB MAK16 MARF1 MARS1 MARS2 MATR3 MAZ MBNL1 MBNL2 MBNL3 MCTS1 MECP2 MEPCE METTL1 METTL14 METTL25B METTL2A METTL2B METTL3 METTL5 MEX3A MEX3B MEX3C MEX3D MIF4GD MKRN1 MKRN2 MKRN3 MOV10 MOV10L1 MPHOSPH10 MPHOSPH6 MRM2 MRM3 MRPL1 MRPL10 MRPL11 MRPL12 MRPL13 MRPL14 MRPL15 MRPL16 MRPL17 MRPL18 MRPL19 MRPL2 MRPL20 MRPL21 MRPL22 MRPL23 MRPL24 MRPL27 MRPL28 MRPL3 MRPL30 MRPL32 MRPL33 MRPL34 MRPL35 MRPL36 MRPL37 MRPL38 MRPL39 MRPL4 MRPL40 MRPL41 MRPL42 MRPL43 MRPL44 MRPL46 MRPL47 MRPL48 MRPL49 MRPL50 MRPL51 MRPL52 MRPL53 MRPL54 MRPL55 MRPL57 MRPL58 MRPL9 MRPS10 MRPS11 MRPS12 MRPS14 MRPS15 MRPS16 MRPS17 MRPS18A MRPS18C MRPS2 MRPS22 MRPS23 MRPS24 MRPS25 MRPS26 MRPS27 MRPS28 MRPS30 MRPS31 MRPS33 MRPS34 MRPS35 MRPS5 MRPS6 MRPS7 MRPS9 MRRF MRTO4 MSI1 MSI2 MSL3 MTERF4 MTFMT MTHFSD MTIF2 MTIF3 MTO1 MTPAP MTREX MTRF1 MTRF1L MTRFR MVP MYEF2 N4BP1 NAA38 NAF1 NANOS1 NANOS2 NANOS3 NARS1 NARS2 NAT10 NCBP1 NCBP2 NCBP2L NCBP3 NFX1 NGDN NHP2 NIFK NIP7 NKRF NMD3 NOA1 NOB1 NOC2L NOC3L NOC4L NOCT NOL10 NOL11 NOL3 NOL6 NOL7 NOL8 NOL9 NOLC1 NOM1 NONO NOP10 NOP14 NOP16 NOP2 NOP53 NOP56 NOP58 NOP9 NOVA1 NOVA2 NPM1 NPM2 NPM3 NR0B1 NSA2 NSRP1 NSUN2 NSUN3 NSUN4 NSUN5 NSUN6 NSUN7 NUCLEOLIN NUDT16 NUDT16L1 NUDT21 NUFIP1 NUFIP2 NUP153 NUP42 NUTF2 NXF1 NXF3 NXT1 NXT2 NYNRIN OAS1 OAS2 OAS3 OASL PA2G4 PABPC1 PABPC1L PABPC3 PABPC4 PABPC4L PABPC5 PABPN1 PABPN1L PAIP1 PAIP2 PAIP2B PAN2 PAN3 PAPOLA PAPOLB PAPOLG PARK7 PARN PARP1 PARP12 PARP4 PARS2 PATL1 PATL2 PCBP1 PCBP2 PCBP3 PCBP4 PCF11 PDCD11 PDCD4 PDCD7 PDE12 PEG10 PELO PES1 PHAX PHF5A PHRF1 PIH1D1 PIN4 PINX1 PIWIL1 PIWIL2 PIWIL3 PIWIL4 PLD6 PLRG1 PNLDC1 PNN PNO1 PNPT1 PNRC2 POLDIP3 POLR1E POLR1G POLR2A POLR2B POLR2D POLR2E POLR2F POLR2G POLR2H POLR2I POLR2J POLR2J2 POLR2K POLR2L POLRMT POP1 POP4 POP5 POP7 PPAN PPARGC1A PPARGC1B PPIE PPIH PPIL3 PPIL4 PPP1R8 PPRC1 PPWD1 PQBP1 PRDX1 PRIM1 PRKDC PRKRA PRORP PRP4K PRPF18 PRPF19 PRPF31 PRPF38A PRPF38B PRPF39 PRPF4 PRPF40A PRPF40B PRPF6 PRPF8 PSIP1 PSMA1 PSMA6 PSPC1 PSTK PTBP1 PTBP2 PTBP3 PTCD1 PTCD2 PTCD3 PTGES3 PTGES3L-AARSD1 PTRH1 PTRH2 PTRHD1 PUF60 PUM1 PUM2 PUM3 PURA PURB PURG PUS1 PUS10 PUS3 PUS7 PUS7L PUSL1 PWP2 PYM1 QARS1 QKI QRSL1 QTRT1 QTRT2 R3HCC1 R3HCC1L R3HDM1 R3HDM2 RAE1 RALY RALYL RAMAC RAN RANBP17 RANBP2 RANBP6 RARS1 RARS2 RAVER1 RAVER2 RBBP6 RBFOX1 RBFOX2 RBM10 RBM11 RBM12 RBM12B RBM14 RBM15 RBM17 RBM18 RBM19 RBM20 RBM22 RBM23 RBM24 RBM25 RBM26 RBM27 RBM28 RBM3 RBM33 RBM34 RBM38 RBM39 RBM4 RBM41 RBM42 RBM43 RBM44 RBM45 RBM46 RBM47 RBM48 RBM4B RBM5 RBM6 RBM7 RBMS1 RBMS2 RBMS3 RBMX RBMX2 RBMXL1 RBMXL2 RBMXL3 RBMY1A1 RBMY1B RBMY1D RBMY1E RBMY1F RBMY1J RBPMS RBPMS2 RC3H1 RC3H2 RCL1 REPIN1 REXO1 REXO2 REXO4 REXO5 RIDA RIGI RIOK1 RIOK2 RIOK3 RNASE1 RNASE10 RNASE11 RNASE12 RNASE13 RNASE2 RNASE3 RNASE4 RNASE6 RNASE7 RNASE8 RNASE9 RNASEH1 RNASEH2A RNASEH2B RNASEH2C RNASEK RNASEL RNASET2 RNF113A RNF113B RNF17 RNGTT RNH1 RNMT RNPC3 RNPS1 RO60 RP9 RPF1 RPF2 RPL10 RPL10A RPL10L RPL11 RPL12 RPL13 RPL13A RPL14 RPL15 RPL17 RPL18 RPL18A RPL19 RPL21 RPL22 RPL22L1 RPL23 RPL23A RPL24 RPL26 RPL26L1 RPL27 RPL27A RPL28 RPL29 RPL3 RPL30 RPL31 RPL32 RPL34 RPL35 RPL35A RPL36 RPL36AL RPL37 RPL37A RPL38 RPL39 RPL39L RPL3L RPL4 RPL41 RPL5 RPL6 RPL7 RPL7L1 RPL8 RPL9 RPLP0 RPLP1 RPLP2 RPP14 RPP25 RPP25L RPP30 RPP38 RPP40 RPS10 RPS11 RPS12 RPS13 RPS14 RPS15 RPS15A RPS16 RPS17 RPS19 RPS19BP1 RPS2 RPS20 RPS21 RPS23 RPS24 RPS25 RPS26 RPS27 RPS27A RPS27L RPS28 RPS29 RPS3 RPS3A RPS4X RPS4Y1 RPS5 RPS6 RPS7 RPS8 RPS9 RPSA RPUSD1 RPUSD2 RPUSD3 RPUSD4 RRBP1 RRP1 RRP12 RRP15 RRP1B RRP36 RRP7A RRP8 RRP9 RRS1 RSL1D1 RSL24D1 RSRC1 RTCA RTCB RTF1 RTL3 RUVBL1 RUVBL2 SAFB SAFB2 SAMD4A SAMD4B SAMHD1 SAP18 SARNP SARS1 SARS2 SART1 SART3 SBDS SCAF1 SCAF11 SCAF4 SCAF8 SECISBP2 SECISBP2L SEPSECS SERBP1 SETD1A SETD1B SETD7 SETX SF1 SF3A1 SF3A2 SF3A3 SF3B1 SF3B2 SF3B3 SF3B4 SF3B5 SF3B6 SFPQ SFSWAP SHQ1 SIDT1 SIDT2 SKIC8 SLBP SLC4A1AP SLIRP SLTM SLU7 SMAD1 SMAD2 SMAD3 SMAD4 SMAD5 SMAD6 SMAD7 SMAD9 SMG1 SMG5 SMG6 SMG7 SMG8 SMG9 SMN1 SMN2 SMNDC1 SND1 SNIP1 SNRNP200 SNRNP25 SNRNP27 SNRNP35 SNRNP40 SNRNP48 SNRNP70 SNRPA SNRPA1 SNRPB SNRPB2 SNRPC SNRPD1 SNRPD2 SNRPD3 SNRPE SNRPF SNRPG SNRPN SNU13 SNUPN SNW1 SON SPATS2 SPATS2L SPEN SPOUT1 SRA1 SRBD1 SREK1 SRFBP1 SRP14 SRP19 SRP54 SRP68 SRP72 SRP9 SRPK2 SRPRA SRRM1 SRRM2 SRRM4 SRRT SRSF1 SRSF11 SRSF12 SRSF2 SRSF3 SRSF4 SRSF5 SRSF6 SRSF7 SRSF9 SSB SSU72 STAU1 STAU2 STN1 STRAP STRBP SUB1 SUGP1 SUGP2 SUPT4H1 SUPT5H SUPT6H SUPV3L1 SUZ12 SWT1 SYF2 SYMPK SYNCRIP TARBP1 TARBP2 TARDBP TARS1 TARS2 TARS3 TBL3 TCERG1 TCOF1 TDRD1 TDRD10 TDRD12 TDRD15 TDRD3 TDRD5 TDRD6 TDRD7 TDRD9 TDRKH TEFM TENT2 TENT4A TENT4B TENT5A TEP1 TERT TFAM TFB1M TFB2M TFIP11 TGS1 THG1L THOC1 THOC2 THOC3 THOC5 THOC6 THOC7 THRAP3 THUMPD1 THUMPD2 THUMPD3 TIA1 TIAL1 TIPARP TLR3 TLR7 TLR8 TNPO1 TNPO2 TNPO3 TNRC6A TNRC6B TNRC6C TOE1 TOP1 TOP3B TPR TRA2A TRA2B TRDMT1 TRIM21 TRIM25 TRIM56 TRIM71 TRIT1 TRMT1 TRMT10A TRMT10B TRMT10C TRMT11 TRMT112 TRMT13 TRMT1L TRMT2A TRMT2B TRMT44 TRMT5 TRMT6 TRMT61A TRMT61B TRMU TRNAU1AP TRNT1 TRPT1 TRUB1 TRUB2 TSEN15 TSEN2 TSEN34 TSEN54 TSFM TSLIG3A TSLIG3B TSLIG3C TSN TSNAX TSR1 TSR2 TSR3 TST TTF2 TUFM TUT1 TUT4 TUT7 TXNL4A TXNL4B TYW1 TYW2 TYW3 TYW5 U2AF1 U2AF1L4 U2AF2 U2SURP UBA1 UBA52 UBAP2 UBAP2L UBTF UHMK1 UNK UNKL UPF1 UPF2 UPF3A UPF3B URB1 URB2 URM1 USB1 USP10 USP39 UTP11 UTP14A UTP14C UTP15 UTP18 UTP20 UTP23 UTP3 UTP6 VARS2 WARS1 WARS2 WBP4 WDR12 WDR3 WDR36 WDR4 WDR43 WDR46 WDR5 WDR83 WRAP53 XAB2 XPO1 XPO4 XPO5 XPO6 XPO7 XPOT XRCC6 XRN1 XRN2 YARS1 YARS2 YBX1 YBX2 YBX3 YRDC YTHDC2 YTHDF1 YTHDF2 YTHDF3 ZC3H10 ZC3H11A ZC3H12A ZC3H12B ZC3H12C ZC3H12D ZC3H13 ZC3H14 ZC3H15 ZC3H18 ZC3H3 ZC3H4 ZC3H6 ZC3H7A ZC3H7B ZC3H8 ZC3HAV1 ZC3HAV1L ZC3HC1 ZCCHC13 ZCCHC14 ZCCHC17 ZCCHC2 ZCCHC24 ZCCHC7 ZCCHC8 ZCCHC9 ZCRB1 ZFC3H1 ZFP36 ZFP36L1 ZFP36L2 ZFR ZFR2 ZGPAT ZMAT2 ZMAT3 ZMAT5 ZNF106 ZNF239 ZNF326 ZNF346 ZNF385A ZNF473 ZNF579 ZNF598 ZNF622 ZNF638 ZNF768 ZNFX1 ZNHIT6 ZRANB2 ZRSR2
Column: NIHMS1521091-supplement-Supp_Table_1.xlsx-DARTS_DNN_RBP_feature-ENSEMBL_ID
Caption: features and 1,498 annotated RBPs11 whose mRNA levels were treated as trans RBP features (**Supplementary Table 1**)

Genes (1486): A1CF AAR2 AARS1 AARS2 AARSD1 ABCE1 ABT1 ACIN1 ACO1 ADAD1 ADAD2 ADAR ADARB1 ADARB2 ADAT1 ADAT2 ADAT3 AEN AFF1 AFF3 AFF4 AGFG1 AGO1 AGO2 AGO3 AGO4 AIMP1 AIMP2 AKAP1 AKAP17A AKAP8 AKAP8L ALKBH1 ALKBH5 ALKBH8 ALYREF ANG ANGEL1 ANGEL2 ANKHD1 ANKRD17 APEX1 API5 APOBEC1 APOBEC2 APOBEC3F APOBEC3G APOBEC3H APOBEC4 APTX AQR ARHGEF28 ARL6IP4 ASCC1 ASH1L ATXN1 ATXN1L ATXN2 ATXN2L AUH AZGP1 BARD1 BAZ2A BAZ2B BCDIN3D BCLAF1 BCLAF3 BICC1 BMS1 BOLL BRCA1 BRIX1 BUD13 BYSL BZW1 BZW2 C11orf68 C1D C1QBP C2orf15 CACTIN CALR CALR3 CANX CAPRIN1 CAPRIN2 CARHSP1 CARS1 CARS2 CASC3 CAVIN1 CCAR1 CCAR2 CCDC59 CCDC86 CCNT1 CCNT2 CD2BP2 CDC40 CDC5L CDK5RAP1 CDK9 CEBPZ CELF1 CELF2 CELF3 CELF4 CELF5 CELF6 CHERP CHTOP CIRBP CLASRP CLK1 CLK2 CLK3 CLK4 CLP1 CMSS1 CMTR1 CMTR2 CNBP CNOT1 CNOT10 CNOT11 CNOT2 CNOT3 CNOT4 CNOT6 CNOT6L CNOT7 CNOT8 CNOT9 CNP CPEB1 CPEB2 CPEB3 CPEB4 CPSF1 CPSF2 CPSF3 CPSF4 CPSF4L CPSF6 CPSF7 CRNKL1 CRYZ CSDC2 CSDE1 CSTF1 CSTF2 CSTF2T CSTF3 CTIF CTU1 CTU2 CWC22 CWC25 CWC27 CWF19L1 CWF19L2 DALRD3 DAP3 DARS1 DARS2 DAZ1 DAZ2 DAZ3 DAZ4 DAZAP1 DAZL DBR1 DCAF13 DCP1A DCP1B DCP2 DCPS DDX1 DDX10 DDX17 DDX18 DDX19A DDX19B DDX20 DDX21 DDX23 DDX24 DDX25 DDX27 DDX28 DDX31 DDX39A DDX3X DDX3Y DDX4 DDX41 DDX42 DDX43 DDX46 DDX47 DDX49 DDX50 DDX51 DDX52 DDX53 DDX54 DDX55 DDX56 DDX59 DDX60 DDX60L DEK DENR DGCR8 DHX15 DHX29 DHX30 DHX32 DHX33 DHX34 DHX35 DHX36 DHX37 DHX38 DHX40 DHX57 DHX8 DHX9 DICER1 DIMT1 DIS3 DIS3L DIS3L2 DKC1 DNAAF2 DNAAF6 DNAJC17 DNAJC21 DND1 DNMT1 DNMT3B DNTTIP2 DQX1 DRG1 DRG2 DROSHA DUS1L DUS2 DUS3L DUS4L DUSP11 DYNC1H1 DYNLL1 DZIP1 DZIP1L DZIP3 EARS2 EBNA1BP2 EDC3 EDC4 EED EEF1A1 EEF1A2 EEF1AKMT2 EEF1B2 EEF1D EEF1E1 EEF1G EEF2 EEF2K EEFSEC EFTUD2 EIF1 EIF1AD EIF1AX EIF1AY EIF1B EIF2A EIF2AK1 EIF2AK2 EIF2AK3 EIF2AK4 EIF2B1 EIF2B2 EIF2B3 EIF2B4 EIF2B5 EIF2D EIF2S1 EIF2S2 EIF2S3 EIF2S3B EIF3A EIF3B EIF3C EIF3CL EIF3D EIF3E EIF3G EIF3H EIF3I EIF3J EIF3K EIF3L EIF3M EIF4A1 EIF4A2 EIF4A3 EIF4B EIF4E EIF4E1B EIF4E2 EIF4E3 EIF4ENIF1 EIF4G1 EIF4G2 EIF4G3 EIF5 EIF5A EIF5A2 EIF5AL1 EIF5B EIF6 ELAC1 ELAC2 ELAVL1 ELAVL2 ELAVL3 ELAVL4 ENDOG ENDOU ENDOV ENOX1 ENOX2 EPRS1 ERAL1 ERI1 ERI2 ERI3 ERN1 ERN2 ESF1 ESRP1 ESRP2 ESS2 ETF1 EWSR1 EXO1 EXOG EXOSC1 EXOSC10 EXOSC2 EXOSC3 EXOSC4 EXOSC5 EXOSC6 EXOSC7 EXOSC8 EXOSC9 EZH2 FAM120A FAM120B FAM120C FARS2 FARSA FARSB FASTK FASTKD1 FASTKD2 FASTKD3 FASTKD4 FASTKD5 FAU FBL FBLL1 FBXO17 FCF1 FIP1L1 FMR1 FTO FTSJ3 FUBP1 FUBP3 FUS FXR1 FXR2 FYTTD1 G3BP1 G3BP2 GAPDH GAR1 GATB GATC GCFC2 GEMIN2 GEMIN4 GEMIN5 GEMIN6 GEMIN7 GEMIN8 GFM1 GFM2 GLE1 GNL2 GNL3 GNL3L GPATCH1 GPATCH4 GPATCH8 GRSF1 GRWD1 GSPT1 GTF2F1 GTF3A GTPBP1 GTPBP10 GTPBP2 GTPBP3 GTPBP4 GUF1 HABP4 HARS1 HARS2 HBS1L HDLBP HEATR1 HELZ HELZ2 HENMT1 HEXIM1 HEXIM2 HINT3 HNRNPA0 HNRNPA1 HNRNPA1L2 HNRNPA2B1 HNRNPA3 HNRNPAB HNRNPC HNRNPCL1 HNRNPD HNRNPDL HNRNPF HNRNPH1 HNRNPH2 HNRNPH3 HNRNPK HNRNPL HNRNPLL HNRNPM HNRNPR HNRNPU HNRNPUL1 HNRNPUL2 HTATSF1 IARS1 IARS2 IFIH1 IFIT1 IFIT1B IFIT2 IFIT3 IFIT5 IGF2BP1 IGF2BP2 IGF2BP3 IGHMBP2 ILF2 ILF3 IMP3 IMP4 INTS1 INTS10 INTS11 INTS12 INTS2 INTS3 INTS4 INTS5 INTS6 INTS6L INTS7 INTS8 INTS9 IPO11 IPO13 IPO4 IPO5 IPO7 IPO8 IPO9 IREB2 ISG20 ISG20L2 ISY1 JAKMIP1 KARS1 KAT8 KGD4 KHDC1 KHDC1L KHDRBS1 KHDRBS2 KHDRBS3 KHNYN KHSRP KIN KPNB1 KRR1 L1TD1 LARP1 LARP1B LARP4 LARP4B LARP6 LARP7 LARS1 LARS2 LAS1L LCMT2 LIN28A LIN28B LONP1 LRPPRC LRRC47 LRRFIP1 LRRFIP2 LSG1 LSM1 LSM10 LSM11 LSM12 LSM14B LSM3 LSM4 LSM5 LSM6 LSM7 LUC7L LUC7L2 LUC7L3 MAEL MAGOH MAGOHB MAK16 MARF1 MARS2 MATR3 MAZ MBNL1 MBNL2 MBNL3 MCTS1 MECP2 MEPCE METTL1 METTL14 METTL25B METTL2A METTL2B METTL3 METTL5 MEX3A MEX3B MEX3C MEX3D MIF4GD MKRN1 MKRN2 MKRN3 MOV10 MOV10L1 MPHOSPH10 MPHOSPH6 MRM1 MRM2 MRM3 MRPL1 MRPL10 MRPL11 MRPL12 MRPL13 MRPL14 MRPL15 MRPL16 MRPL17 MRPL18 MRPL19 MRPL2 MRPL20 MRPL21 MRPL22 MRPL23 MRPL24 MRPL27 MRPL28 MRPL3 MRPL30 MRPL32 MRPL33 MRPL34 MRPL35 MRPL36 MRPL37 MRPL38 MRPL39 MRPL4 MRPL40 MRPL41 MRPL42 MRPL43 MRPL44 MRPL45 MRPL46 MRPL47 MRPL48 MRPL49 MRPL50 MRPL51 MRPL52 MRPL53 MRPL54 MRPL55 MRPL57 MRPL58 MRPL9 MRPS10 MRPS11 MRPS12 MRPS14 MRPS15 MRPS16 MRPS17 MRPS18A MRPS18C MRPS2 MRPS21 MRPS22 MRPS23 MRPS24 MRPS25 MRPS26 MRPS27 MRPS28 MRPS30 MRPS31 MRPS33 MRPS34 MRPS35 MRPS5 MRPS6 MRPS7 MRPS9 MRRF MRTO4 MSI1 MSI2 MSL3 MTERF4 MTFMT MTG1 MTHFSD MTIF2 MTIF3 MTO1 MTPAP MTREX MTRF1 MTRF1L MTRFR MVP MYEF2 N4BP1 NAA38 NAF1 NANOS1 NANOS2 NANOS3 NARS1 NARS2 NAT10 NCBP1 NCBP2 NCBP2L NCBP3 NFX1 NGDN NHP2 NIFK NIP7 NKRF NMD3 NOA1 NOB1 NOC2L NOC3L NOC4L NOCT NOL10 NOL11 NOL12 NOL3 NOL6 NOL7 NOL8 NOL9 NOLC1 NOM1 NONO NOP10 NOP14 NOP16 NOP2 NOP53 NOP56 NOP58 NOP9 NOVA1 NOVA2 NPM1 NPM2 NPM3 NR0B1 NSA2 NSRP1 NSUN2 NSUN3 NSUN4 NSUN5 NSUN6 NSUN7 NUCLEOLIN NUDT16 NUDT16L1 NUDT21 NUFIP1 NUFIP2 NUP153 NUP42 NUTF2 NXF1 NXF2B NXF3 NXT1 NXT2 NYNRIN OAS1 OAS2 OAS3 OASL PA2G4 PABPC1 PABPC1L PABPC3 PABPC4 PABPC4L PABPC5 PABPN1 PABPN1L PAIP1 PAIP2 PAIP2B PAN2 PAN3 PAPOLA PAPOLB PAPOLG PARK7 PARN PARP1 PARP12 PARP4 PARS2 PATL1 PATL2 PCBP1 PCBP2 PCBP3 PCBP4 PCF11 PDCD11 PDCD4 PDCD7 PDE12 PEG10 PELO PES1 PHAX PHF5A PHRF1 PIH1D1 PIN4 PINX1 PIWIL1 PIWIL2 PIWIL3 PIWIL4 PLD6 PLRG1 PNLDC1 PNN PNO1 PNPT1 PNRC2 POLDIP3 POLR1E POLR1G POLR2A POLR2B POLR2D POLR2E POLR2F POLR2G POLR2H POLR2I POLR2J POLR2J2 POLR2J3 POLR2K POLR2L POLRMT POP1 POP4 POP5 POP7 PPAN PPARGC1A PPARGC1B PPIE PPIH PPIL3 PPIL4 PPP1R8 PPRC1 PPWD1 PQBP1 PRDX1 PRIM1 PRKDC PRKRA PRORP PRP4K PRPF18 PRPF19 PRPF31 PRPF38A PRPF38B PRPF39 PRPF4 PRPF40A PRPF40B PRPF6 PRPF8 PSIP1 PSMA1 PSMA6 PSPC1 PSTK PTBP1 PTBP2 PTBP3 PTCD1 PTCD2 PTCD3 PTGES3 PTGES3L-AARSD1 PTRH1 PTRH2 PTRHD1 PUF60 PUM1 PUM2 PUM3 PURA PURB PURG PUS1 PUS10 PUS3 PUS7 PUS7L PUSL1 PWP2 PYM1 QKI QRSL1 QTRT1 QTRT2 R3HCC1 R3HCC1L R3HDM1 R3HDM2 RAE1 RALY RALYL RAMAC RAN RANBP17 RANBP2 RANBP6 RARS1 RARS2 RAVER1 RAVER2 RBBP6 RBFOX1 RBFOX2 RBM10 RBM11 RBM12 RBM12B RBM14 RBM15 RBM15B RBM17 RBM18 RBM19 RBM20 RBM22 RBM23 RBM24 RBM25 RBM26 RBM27 RBM28 RBM3 RBM33 RBM34 RBM38 RBM39 RBM4 RBM41 RBM42 RBM43 RBM44 RBM45 RBM46 RBM47 RBM48 RBM4B RBM5 RBM6 RBM7 RBM8A RBMS1 RBMS2 RBMS3 RBMX RBMX2 RBMXL1 RBMXL2 RBMXL3 RBMY1A1 RBMY1B RBMY1D RBMY1E RBMY1F RBMY1J RBPMS RBPMS2 RC3H1 RC3H2 RCL1 RDM1 REPIN1 REXO1 REXO2 REXO4 RIDA RIGI RIOK1 RIOK2 RIOK3 RNASE1 RNASE10 RNASE11 RNASE12 RNASE13 RNASE2 RNASE3 RNASE4 RNASE6 RNASE7 RNASE8 RNASE9 RNASEH1 RNASEH2A RNASEH2B RNASEH2C RNASEK RNASEL RNASET2 RNF113A RNF113B RNF17 RNGTT RNH1 RNMT RNPC3 RNPS1 RO60 RP9 RPF1 RPF2 RPL10 RPL10A RPL10L RPL11 RPL12 RPL13 RPL13A RPL14 RPL15 RPL17 RPL18 RPL18A RPL19 RPL21 RPL22 RPL22L1 RPL23 RPL23A RPL24 RPL26 RPL26L1 RPL27 RPL27A RPL28 RPL29 RPL3 RPL30 RPL31 RPL32 RPL34 RPL35 RPL35A RPL36 RPL36AL RPL37 RPL37A RPL38 RPL39 RPL39L RPL3L RPL4 RPL41 RPL5 RPL6 RPL7 RPL7L1 RPL8 RPL9 RPLP0 RPLP1 RPLP2 RPP14 RPP25 RPP25L RPP30 RPP38 RPP40 RPS10 RPS11 RPS12 RPS13 RPS14 RPS15 RPS15A RPS16 RPS17 RPS19 RPS19BP1 RPS2 RPS20 RPS21 RPS23 RPS24 RPS25 RPS26 RPS27 RPS27A RPS27L RPS28 RPS29 RPS3 RPS3A RPS4X RPS4Y1 RPS4Y2 RPS5 RPS6 RPS7 RPS8 RPS9 RPSA RPUSD1 RPUSD2 RPUSD3 RPUSD4 RRBP1 RRP1 RRP12 RRP15 RRP1B RRP36 RRP7A RRP8 RRP9 RRS1 RSL1D1 RSL24D1 RSRC1 RTCA RTCB RTF1 RTL3 RUVBL1 RUVBL2 SAFB SAFB2 SAMD4A SAMD4B SAMHD1 SAP18 SARNP SARS2 SART1 SART3 SBDS SCAF1 SCAF11 SCAF4 SCAF8 SECISBP2 SECISBP2L SEPSECS SERBP1 SETD1A SETD1B SETD7 SETX SF1 SF3A1 SF3A2 SF3A3 SF3B1 SF3B2 SF3B3 SF3B4 SF3B5 SF3B6 SFPQ SFSWAP SHQ1 SIDT1 SIDT2 SKIC8 SLBP SLC4A1AP SLIRP SLTM SLU7 SMAD1 SMAD2 SMAD3 SMAD4 SMAD5 SMAD6 SMAD7 SMAD9 SMG1 SMG5 SMG6 SMG7 SMG8 SMG9 SMN1 SMN2 SMNDC1 SND1 SNIP1 SNRNP200 SNRNP25 SNRNP27 SNRNP35 SNRNP40 SNRNP48 SNRNP70 SNRPA SNRPA1 SNRPB SNRPB2 SNRPC SNRPD1 SNRPD2 SNRPD3 SNRPE SNRPF SNRPG SNRPN SNU13 SNUPN SNW1 SON SPATS2 SPATS2L SPEN SPOUT1 SRA1 SRBD1 SREK1 SRFBP1 SRP14 SRP19 SRP54 SRP68 SRP72 SRP9 SRPK2 SRPRA SRRM1 SRRM2 SRRM4 SRRT SRSF1 SRSF11 SRSF12 SRSF2 SRSF3 SRSF4 SRSF5 SRSF6 SRSF7 SRSF9 SSB SSU72 STAU1 STAU2 STN1 STRAP STRBP SUB1 SUGP1 SUGP2 SUPT4H1 SUPT5H SUPT6H SUPV3L1 SUZ12 SWT1 SYF2 SYMPK SYNCRIP TAF15 TAF9 TARBP1 TARBP2 TARDBP TARS1 TARS2 TARS3 TBL3 TCERG1 TCOF1 TDRD1 TDRD10 TDRD12 TDRD15 TDRD3 TDRD5 TDRD6 TDRD7 TDRD9 TDRKH TEFM TENT2 TENT4A TENT4B TENT5A TEP1 TERT TEX13A TFAM TFB1M TFB2M TFIP11 TGS1 THG1L THOC1 THOC2 THOC3 THOC5 THOC6 THOC7 THRAP3 THUMPD1 THUMPD2 THUMPD3 TIA1 TIAL1 TIPARP TLR3 TLR7 TLR8 TNPO1 TNPO2 TNPO3 TNRC6A TNRC6B TNRC6C TOE1 TOP1 TOP3B TPR TRA2A TRA2B TRDMT1 TRIM21 TRIM25 TRIM56 TRIM71 TRIT1 TRMT1 TRMT10A TRMT10B TRMT10C TRMT11 TRMT112 TRMT13 TRMT1L TRMT2A TRMT2B TRMT44 TRMT5 TRMT6 TRMT61A TRMT61B TRMU TRNAU1AP TRNT1 TRPT1 TRUB1 TRUB2 TSEN15 TSEN2 TSEN34 TSEN54 TSFM TSLIG3A TSLIG3B TSLIG3C TSN TSNAX TSR1 TSR2 TSR3 TST TTF2 TUFM TUT1 TUT4 TUT7 TXNL4A TXNL4B TYW1 TYW2 TYW3 TYW5 U2AF1 U2AF1L4 U2AF2 U2SURP UBA1 UBA52 UBAP2 UBAP2L UBTF UHMK1 UNK UNKL UPF1 UPF2 UPF3A UPF3B URB1 URB2 URM1 USB1 USP10 USP39 UTP11 UTP14A UTP14C UTP15 UTP18 UTP20 UTP23 UTP3 UTP6 VARS2 WARS1 WARS2 WBP4 WDR12 WDR3 WDR36 WDR4 WDR43 WDR46 WDR5 WDR83 WRAP53 XAB2 XPO1 XPO4 XPO5 XPO6 XPO7 XPOT XRCC6 XRN1 XRN2 YARS1 YARS2 YBX1 YBX2 YBX3 YRDC YTHDC2 YTHDF1 YTHDF2 YTHDF3 ZC3H10 ZC3H11A ZC3H12A ZC3H12B ZC3H12C ZC3H12D ZC3H13 ZC3H14 ZC3H15 ZC3H18 ZC3H3 ZC3H4 ZC3H6 ZC3H7A ZC3H7B ZC3H8 ZC3HAV1 ZC3HAV1L ZC3HC1 ZCCHC13 ZCCHC14 ZCCHC17 ZCCHC2 ZCCHC24 ZCCHC3 ZCCHC7 ZCCHC8 ZCCHC9 ZCRB1 ZFC3H1 ZFP36 ZFP36L1 ZFP36L2 ZFR ZFR2 ZGPAT ZMAT2 ZMAT3 ZMAT5 ZNF106 ZNF239 ZNF326 ZNF346 ZNF385A ZNF473 ZNF579 ZNF598 ZNF622 ZNF638 ZNF768 ZNFX1 ZNHIT6 ZRANB2 ZRSR2
Column: NIHMS1521091-supplement-Supp_Table_1.xlsx-DARTS_DNN_RBP_feature-Gene_symbol
Caption: features and 1,498 annotated RBPs11 whose mRNA levels were treated as trans RBP features (**Supplementary Table 1**)

Genes (58): ACO1 AGGF1 AGO2 AGO3 AQR CALR CCDC124 CEBPZ CKAP4 CNOT8 CPEB4 DDX5 DDX51 DROSHA EIF3A ETF1 FASTKD1 GLRX3 HDGF HNRNPD HNRNPLL KIF1C KRR1 MAK16 MARK2 MBNL1 NFX1 NIP7 NKRF NUP35 PABPN1 PAPOLA POLR2G PPP1R8 RACK1 RBM27 RBM3 RBM47 RPL23A RPLP0 RPS2 RPS3 RPS5 SNRNP70 SRPK2 SRSF3 SRSF4 TIA1 TRIP6 TUFM UBE2L3 UTP3 WDR3 WDR43 WRN YTHDC2 ZC3H8 ZNF622
Column: NIHMS1521091-supplement-Supp_Table_3.xlsx-DARTS_baseline_performance-Unnamed_0
Caption: The trained DARTS DNN showed a high accuracy (average AUROC=0.87) on the leave-out data (**Supplementary Table 3**)

Paper: PMC7605494
